Paper: PMC12863180
Source: Rummagene, which extracts columns of genes from supplementary tables. Genes are given as human symbols even where the study used another organism, and not in the table's order.

Column: Supplemental_Tables.xlsx-S2-Candidate_HPMV_Gene
Genes (139): ABCD3, ACADVL, ACTB, AKAP12, ALDH1A2, ANKRD11, APC, ARID1A, ATP2A2, BAZ1B, BMPR2, BRAF, CACNA1C, CASZ1, CCM2, CEP290, CERT1, CHD7, CRB2, CSNK2A1, CTBP2, CTNNB1, CYFIP2, DAAM1, DDX3X, DGCR2, DLC1, DLL4, DOCK1, DSP, DUSP8, DVL3, ECE1, EDNRA, EHMT1, ENG, EP300, ERBB3, FAT4, FBN1, FBN2, FGFR2, FOXC1, FRAS1, FREM2, GAB1, GATA4, GATA6, GJA1, GTF2IRD1, HCCS, HDAC7, HECTD1, HEG1, HEY2, HIRA, HSPG2, IGF2R, JAG1, JUP, KANSL1, KAT6A, KAT6B, KMT2A, KMT2D, LAMA5, LOXL2, LRP1, LRP2, MAP3K3, MECOM, MED13L, MEIS2, MIB1, MYLK3, NCOR2, NEK1, NF1, NGF, NOS3, NOTCH1, NOTCH2, NPRL3, NR1D2, NR6A1, NSD1, OFD1, OTUD7B, PCNT, PCSK5, PDGFRB, PEX1, PITX2, PKD1, PLXND1, PQBP1, PRDM1, PRKD1, PTEN, PTPN11, PTPRB, PXN, RAC1, RAF1, RIT1, RPL5, RPS6KA2, RSPO3, RXRA, RYR1, RYR2, SCN5A, SEMA3C, SETBP1, SETD5, SLIT3, SMAD2, SMAD4, SOS1, SOX9, SPTBN1, TAB1, TAB2, TBX1, TBX2, TBX5, TCOF1, TGFBR2, TGFBR3, TRAPPC10, TSC1, TTN, UBR1, UBR4, VCAN, VEGFA, XIAP, ZEB2, ZMIZ1

Column: Supplemental_Tables.xlsx-S2-Other_known_genes_in_proband_GCOD_sets
Genes (41): ABCD3, ACTB, BICC1, CC2D2A, CHD7, COL18A1, COL5A2, CREBBP, CSRP3, DISP1, DNM2, EP300, FBN1, FBN2, FRAS1, GATA4, HSPG2, IFT172, JARID2, KAT6A, KMT2D, LAMA5, LDB3, LRP1, LRP2, NFATC1, NIPBL, NSD1, PARD3B, PAX3, PKP2, POR, PTPN11, RBM20, RTEL1, RYR1, RYR2, SCN5A, SETD5, SKI, TTN

Column: Supplemental_Tables.xlsx-S7-Gene
Genes (84): ABCA6, ACOX3, ACTR1B, ACTRT3, AGL, ARHGEF12, B4GALNT2, BIN2, BLTP2, BST1, BTBD16, C1orf116, C9orf72, CALCOCO2, CATSPERG, CLCA4, COASY, CRYBG2, CTNNA1, DCAF13, DHX29, DNAH2, DNAH5, DNAH7, DNAJA3, DPAGT1, DPT, ECHDC2, EHBP1L1, EPAS1, EXTL3, F5, FLAD1, FLT4, GNPAT, HERC6, HMX2, HMX3, IFT88, KATNAL1, LIPI, MFGE8, MSR1, MYH6, NDNF, NF1, NODAL, NOTCH1, NUGGC, OSMR, PER1, PLEKHG3, PLXDC1, PRKD2, PTPRO, RBM20, RIOK3, RNLS, RPN2, RXRA, SCN11A, SCUBE1, SETD1A, SLC17A5, SLC25A35, SLC3A1, SLC43A2, SMOC1, SPATA6L, SPTBN2, SSH1, SULF1, SUN1, TCIRG1, TGM1, TIE1, TMC5, TNS1, TNS2, TRPM7, TSNAXIP1, VIPR1, ZNF521, ZNF594

Column: Supplemental_Tables.xlsx-S9-Unnamed_0
Genes (353): AARS1, ABCA1, ABCA10, ABCA12, ABCA13, ABCA2, ABCA3, ABCA6, ABCA7, ABCB1, ABCC1, ABCC2, ABCC3, ABCC4, ABCC5, ABCC8, ABCD3, ACACB, ACADVL, ACAT1, ACBD5, ACSF3, ACSM3, ACTN2, ACTR5, ADAMTS17, ADCY9, ADGRV1, ADSL, AGA, AGRN, AHNAK, ALDH2, ALDH4A1, ALPI, AMPD3, ANK1, ANK2, ANKRD28, ANKRD52, ANO6, ANXA6, AP3B1, APC, APLP2, APOB, ARAP2, ARHGAP10, ASCC3, ASH1L, ASIC4, ASPM, ATG2A, ATM, ATP12A, ATP2A1, ATP2A2, ATP2A3, ATP2B4, ATP6V0A2, ATRX, ATXN1, BBX, BICD1, BIRC6, BMPR1B, BMPR2, BRCA1, BTAF1, CACNA1A, CACNA1C, CACNA1D, CACNA1E, CACNA1H, CACNA1I, CACNA1S, CAD, CALML6, CAPN2, CAPN3, CD109, CDAN1, CELSR1, CEP112, CEP192, CFTR, CHAT, CHD1, CHD2, CHD6, CHD7, CHD8, CHD9, CIP2A, CKAP5, CLMN, COL11A1, COL17A1, COL18A1, COL24A1, COL27A1, COL4A1, COL4A2, COL4A4, COL4A6, COL5A2, COL5A3, COL6A2, COL6A3, COL7A1, COLEC11, COLGALT2, COPB1, CRACD, CREBBP, CRIM1, CROCC, CRYBG3, CTBP2, CTC1, CTR9, CTRB2, CUBN, DARS2, DES, DGKD, DHCR7, DHRS4, DNAH1, DNAH10, DNAH17, DNAH2, DNAH3, DNAH5, DNAH7, DNAH8, DNM1L, DNM2, DNMT1, DSG2, DSP, DST, DTNA, DYM, DYNC1H1, DYSF, ECE1, ECI1, ECT2L, EEF2, EGF, EHMT1, ELFN2, ELMO2, ELP1, ENG, EP300, EP400, EPB41L2, EPB41L4B, EPB41L5, EPPK1, ERBB2, ERBIN, ERCC6, EXOSC6, EYS, FAM171A2, FANCI, FAT1, FAT3, FAT4, FBLN1, FBLN5, FBN1, FBN2, FIGNL1, FLNB, FLNC, FOXC1, FOXK2, FRAS1, FZD5, GALNS, GANAB, GEMIN4, GIGYF1, GPRC5B, GPRC6A, GRM1, GRM2, HBB, HECTD1, HECW1, HELZ, HERC2, HERC5, HK2, HKDC1, HLTF, HOMER2, HSPG2, HTT, IGF1R, IGHMBP2, INA, INF2, IQGAP1, ITGA7, ITPR1, ITPR3, IVD, JARID2, KATNIP, KDM5C, KDR, KHK, KIF16B, KIF26B, KLC3, KMT2A, KMT2B, KMT2C, KMT2D, KRT16, KRT71, KRT75, KRT8, KRT82, KRT84, KYAT3, LAMA5, LAMB1, LARP1, LCP1, LIMCH1, LLGL1, LOXL2, LPL, LRP1, LRP10, LRP1B, LRP2, LRP4, LRP8, MASTL, MDN1, MGA, MINK1, MMS22L, MRPL38, MSH5, MSH6, MTHFD1, MTMR14, MTMR3, MTMR6, MYH1, MYH10, MYH11, MYH13, MYH14, MYH15, MYH2, MYH4, MYH6, MYH7B, MYO16, MYO18B, MYO1C, MYO1G, MYO5A, MYO5B, MYO6, MYO9A, MYO9B, MYOF, MYOM2, NCOR2, NDUFS1, NEB, NEFM, NEMF, NFATC2, NIPBL, NNT, NOTCH1, NOTCH2, NOTCH3, NPC1L1, NPEPPS, NPHP4, NRP2, NUFIP2, NVL, OBSL1, ORC5, OTOG, PAK4, PCLO, PCNT, PDGFRB, PDZD8, PHGDH, PIEZO1, PLEC, PLK4, PNISR, POLG, POMT1, PPP1R12A, PPP1R15A, PSMD3, PTBP1, PTPN11, PXDNL, RAI14, RALGAPA1, RSF1, RYR1, RYR2, RYR3, SACS, SBF1, SCN10A, SCN9A, SEC23B, SEMA4G, SERPINB3, SETD2, SETD5, SETX, SHANK3, SIX4, SLC12A6, SLC12A7, SPTBN4, SQSTM1, STAB2, STAU2, STOML2, SUCLG1, SYNE2, TENM2, TNFSF9, TNS3, TRPS1, TTC28, TTF2, UNC45A, VPS33B, VPS35, VPS45

Column: Supplemental_Tables.xlsx-S9-Unnamed_1
Genes (345): ABCA6, ABCA9, ABCC10, ABCC6, AFG2A, APC, ARHGEF17, ATP1A4, ATP2A1, ATP2A3, ATP2B4, ATP6V0A2, ATRX, CACNA1E, CACNA1H, CACNA1I, CAPN2, CHAMP1, CHAT, CHD7, CLIP1, CLSTN1, CNGB1, COL18A1, COL4A3, COL4A4, COL5A2, COL5A3, COL6A2, COL6A3, COQ8B, CPAP, CREBBP, CRIM1, CTNNAL1, CUL9, DCTN1, DGKD, DHRS4, DNAH17, DNAH3, DNAH5, DNAH6, DNAH7, DNAH8, DNAH9, DNM2, DST, DTNA, DYNC2H1, DYSF, ECE1, ECI1, EEF2, ELP1, EP300, EPB41L2, EPPK1, ERBB2, ERCC6, FANCA, FARP2, FAT1, FBN1, FIGNL1, FLG, FLNB, FLNC, FOXI1, FRAS1, FSD2, GAA, GATA4, GCDH, GJD4, GOLGA4, GPR158, GRM2, GRM6, GTPBP4, HEG1, HERC2, HKDC1, HNRNPUL1, HSPG2, IGHMBP2, INA, INSR, IPO8, IQCB1, IQGAP1, ITGB6, ITPR3, ITSN1, JAG1, KALRN, KANK1, KAT6A, KATNA1, KDM5A, KDR, KIF15, KIF16B, KIF1B, KIF26B, KMT2A, KMT2B, KMT2C, KMT2D, KRT16, KRT3, KRT5, KRT75, KRT76, KRT77, KRT79, KRT8, KRT80, KRT82, KRT84, KRT86, LAMA5, LAMB2, LAMC1, LCP1, LENG8, LGR6, LGSN, LLGL1, LRBA, LRP1, LRP1B, LRP2, LRP4, LRP6, LRPPRC, LZTR1, MACF1, MASP1, MDH2, MGA, MIA2, MOV10, MRM3, MRPS22, MRPS5, MSH6, MTCL1, MTCL3, MTMR14, MTMR3, MYC, MYDGF, MYH10, MYH11, MYH14, MYH3, MYH4, MYH6, MYH7B, MYH9, MYO10, MYO18A, MYO18B, MYO5B, MYO7A, MYO9A, MYO9B, MYOF, NBAS, NEB, NEFM, NES, NEU4, NIN, NIPBL, NOP56, NOTCH1, NOTCH2, NOTCH3, NPC1, NPHP4, NSD1, NUP160, NUP214, NVL, OBSCN, OPA1, PCCB, PCM1, PDE4DIP, PDS5B, PDZD8, PELO, PFAS, PFKL, PI4KA, PIEZO1, PIGT, PKP2, PKP3, PLEC, PLXNA1, PMS2, PNPLA7, POLE, POLG, POLR3A, PPL, PRKN, PRPH, PSAT1, PSMD3, PTCH1, PTK7, PTPN11, PTPN13, PTPRD, PYGB, PYGL, RABEP1, RABGAP1, RACGAP1, RAD50, RAD54L2, RBL1, RBM34, RGPD3, RHBDF1, ROCK2, RPGRIP1L, RPS3A, RUNX1, RYR1, RYR2, RYR3, SACS, SAMD11, SAMM50, SBF1, SCAP, SCARF2, SCN2B, SCN3A, SCN4A, SCN7A, SCN9A, SCRIB, SEC23B, SEC24A, SERPINB2, SERPINH1, SESN3, SETD1A, SETD5, SETX, SIPA1L1, SIX4, SLC12A6, SLC12A7, SLC16A7, SLC26A2, SLC26A3, SLC26A6, SLC3A2, SLIT1, SMARCA5, SMG6, SPART, SPATS2, SPTBN5, SQSTM1, SRCAP, SRRM2, STAB1, STAB2, STARD13, STAU2, STOML2, SUCLG1, SVEP1, SYNE1, SYNE2, SYNJ1, TAS1R1, TBC1D5, TCIRG1, TENM2, TENM3, TENM4, TERF2, TGFB1I1, TGFBR1, TGFBR3, TGM1, TJP1, TJP2, TMEM38B, TMEM67, TMPRSS11A, TMTC2, TNFRSF21, TNFRSF8, TNRC6B, TNS2, TNS3, TNXB, TOPBP1, TPP1, TRPS1, TSC1, TSC2, TTC28, TTF2, TTN, TUBA1C, TUBAL3, TUT4, TWNK, U2SURP, UBAP1, UBR4, UNC13B, UQCRC1, UROS, USP19, UTP25, UTRN, VIM, VKORC1, VLDLR, VPS33B, VPS45, VPS53, WASHC4, WASHC5, WDR33, WDR35, XRN1, YME1L1, ZFHX3, ZFPM2, ZNF500, ZRANB3, ZWILCH

Column: Supplemental_Tables.xlsx-S9-Unnamed_8
Genes (570): AARS1, ABCA1, ABCA10, ABCA12, ABCA13, ABCA2, ABCA3, ABCA6, ABCA7, ABCA9, ABCB1, ABCC1, ABCC10, ABCC2, ABCC3, ABCC4, ABCC5, ABCC6, ABCC8, ABCD3, ACACB, ACADVL, ACAT1, ACBD5, ACSF3, ACSM3, ACTN2, ACTR5, ADAMTS17, ADCY9, ADGRV1, ADSL, AFG2A, AGA, AGRN, AHNAK, ALDH2, ALDH4A1, ALPI, AMPD3, ANK1, ANK2, ANKRD28, ANKRD52, ANO6, ANXA6, AP3B1, APC, APLP2, APOB, ARAP2, ARHGAP10, ARHGEF17, ASCC3, ASH1L, ASIC4, ASPM, ATG2A, ATM, ATP12A, ATP1A4, ATP2A1, ATP2A2, ATP2A3, ATP2B4, ATP6V0A2, ATRX, ATXN1, BBX, BICD1, BIRC6, BMPR1B, BMPR2, BRCA1, BTAF1, CACNA1A, CACNA1C, CACNA1D, CACNA1E, CACNA1H, CACNA1I, CACNA1S, CAD, CALML6, CAPN2, CAPN3, CD109, CDAN1, CELSR1, CEP112, CEP192, CFTR, CHAMP1, CHAT, CHD1, CHD2, CHD6, CHD7, CHD8, CHD9, CIP2A, CKAP5, CLIP1, CLMN, CLSTN1, CNGB1, COL11A1, COL17A1, COL18A1, COL24A1, COL27A1, COL4A1, COL4A2, COL4A3, COL4A4, COL4A6, COL5A2, COL5A3, COL6A2, COL6A3, COL7A1, COLEC11, COLGALT2, COPB1, COQ8B, CPAP, CRACD, CREBBP, CRIM1, CROCC, CRYBG3, CTBP2, CTC1, CTNNAL1, CTR9, CTRB2, CUBN, CUL9, DARS2, DCTN1, DES, DGKD, DHCR7, DHRS4, DNAH1, DNAH10, DNAH17, DNAH2, DNAH3, DNAH5, DNAH6, DNAH7, DNAH8, DNAH9, DNM1L, DNM2, DNMT1, DSG2, DSP, DST, DTNA, DYM, DYNC1H1, DYNC2H1, DYSF, ECE1, ECI1, ECT2L, EEF2, EGF, EHMT1, ELFN2, ELMO2, ELP1, ENG, EP300, EP400, EPB41L2, EPB41L4B, EPB41L5, EPPK1, ERBB2, ERBIN, ERCC6, EXOSC6, EYS, FAM171A2, FANCA, FANCI, FARP2, FAT1, FAT3, FAT4, FBLN1, FBLN5, FBN1, FBN2, FIGNL1, FLG, FLNB, FLNC, FOXC1, FOXI1, FOXK2, FRAS1, FSD2, FZD5, GAA, GALNS, GANAB, GATA4, GCDH, GEMIN4, GIGYF1, GJD4, GOLGA4, GPR158, GPRC5B, GPRC6A, GRM1, GRM2, GRM6, GTPBP4, HBB, HECTD1, HECW1, HEG1, HELZ, HERC2, HERC5, HK2, HKDC1, HLTF, HNRNPUL1, HOMER2, HSPG2, HTT, IGF1R, IGHMBP2, INA, INF2, INSR, IPO8, IQCB1, IQGAP1, ITGA7, ITGB6, ITPR1, ITPR3, ITSN1, IVD, JAG1, JARID2, KALRN, KANK1, KAT6A, KATNA1, KATNIP, KDM5A, KDM5C, KDR, KHK, KIF15, KIF16B, KIF1B, KIF26B, KLC3, KMT2A, KMT2B, KMT2C, KMT2D, KRT16, KRT3, KRT5, KRT71, KRT75, KRT76, KRT77, KRT79, KRT8, KRT80, KRT82, KRT84, KRT86, KYAT3, LAMA5, LAMB1, LAMB2, LAMC1, LARP1, LCP1, LENG8, LGR6, LGSN, LIMCH1, LLGL1, LOXL2, LPL, LRBA, LRP1, LRP10, LRP1B, LRP2, LRP4, LRP6, LRP8, LRPPRC, LZTR1, MACF1, MASP1, MASTL, MDH2, MDN1, MGA, MIA2, MINK1, MMS22L, MOV10, MRM3, MRPL38, MRPS22, MRPS5, MSH5, MSH6, MTCL1, MTCL3, MTHFD1, MTMR14, MTMR3, MTMR6, MYC, MYDGF, MYH1, MYH10, MYH11, MYH13, MYH14, MYH15, MYH2, MYH3, MYH4, MYH6, MYH7B, MYH9, MYO10, MYO16, MYO18A, MYO18B, MYO1C, MYO1G, MYO5A, MYO5B, MYO6, MYO7A, MYO9A, MYO9B, MYOF, MYOM2, NBAS, NCOR2, NDUFS1, NEB, NEFM, NEMF, NES, NEU4, NFATC2, NIN, NIPBL, NNT, NOP56, NOTCH1, NOTCH2, NOTCH3, NPC1, NPC1L1, NPEPPS, NPHP4, NRP2, NSD1, NUFIP2, NUP160, NUP214, NVL, OBSCN, OBSL1, OPA1, ORC5, OTOG, PAK4, PCCB, PCLO, PCM1, PCNT, PDE4DIP, PDGFRB, PDS5B, PDZD8, PELO, PFAS, PFKL, PHGDH, PI4KA, PIEZO1, PIGT, PKP2, PKP3, PLEC, PLK4, PLXNA1, PMS2, PNISR, PNPLA7, POLE, POLG, POLR3A, POMT1, PPL, PPP1R12A, PPP1R15A, PRKN, PRPH, PSAT1, PSMD3, PTBP1, PTCH1, PTK7, PTPN11, PTPN13, PTPRD, PXDNL, PYGB, PYGL, RABEP1, RABGAP1, RACGAP1, RAD50, RAD54L2, RAI14, RALGAPA1, RBL1, RBM34, RGPD3, RHBDF1, ROCK2, RPGRIP1L, RPS3A, RSF1, RUNX1, RYR1, RYR2, RYR3, SACS, SAMD11, SAMM50, SBF1, SCAP, SCARF2, SCN10A, SCN2B, SCN3A, SCN4A, SCN7A, SCN9A, SCRIB, SEC23B, SEC24A, SEMA4G, SERPINB2, SERPINB3, SERPINH1, SESN3, SETD1A, SETD2, SETD5, SETX, SHANK3, SIPA1L1, SIX4, SLC12A6, SLC12A7, SLC16A7, SLC26A2, SLC26A3, SLC26A6, SLC3A2, SLIT1, SMARCA5, SMG6, SPART, SPATS2, SPTBN4, SPTBN5, SQSTM1, SRCAP, SRRM2, STAB1, STAB2, STARD13, STAU2, STOML2, SUCLG1, SVEP1, SYNE1, SYNE2, SYNJ1, TAS1R1, TBC1D5, TCIRG1, TENM2, TENM3, TENM4, TERF2, TGFB1I1, TGFBR1, TGFBR3, TGM1, TJP1, TJP2, TMEM38B, TMEM67, TMPRSS11A, TMTC2, TNFRSF21, TNFRSF8, TNFSF9, TNRC6B, TNS2, TNS3, TNXB, TOPBP1, TPP1, TRPS1, TSC1, TSC2, TTC28, TTF2, TTN, TUBA1C, TUBAL3, TUT4, TWNK, U2SURP, UBAP1, UBR4, UNC13B, UNC45A, UQCRC1, UROS, USP19, UTP25, UTRN, VIM, VKORC1, VLDLR, VPS33B, VPS35, VPS45, VPS53, WASHC4, WASHC5, WDR33, WDR35, XRN1, YME1L1, ZFHX3, ZFPM2, ZNF500, ZRANB3, ZWILCH

Column: Supplemental_Tables.xlsx-S14-Gene1
Genes (14): AKAP13, APC, CFAP46, COL6A3, COL7A1, DCHS1, DNAH1, DNAH10, DNAH11, DNAH2, DNAH5, FAT1, KMT2D, LRP1

Column: Supplemental_Tables.xlsx-S14-Gene2
Genes (14): DNAH11, DNAH2, DNAH6, DNAH8, DNAH9, FAT1, FAT2, LRP1, MYH1, MYH6, OBSCN, OTOF, TTC28, ZFHX3

Column: Supplemental_Material.pdf-0-Unnamed_6
Genes (6): A1BG, A1CF, ABCB6, ACD, ACE, DOCK11
